Paper: PMC10065000
Source: Rummagene, which extracts columns of genes from supplementary tables. Genes are given as human symbols even where the study used another organism, and not in the table's order.

Column: am2c18734_si_001.pdf-0-Name
Genes (8): BAX, BCL2, GAPDH, GPX4, HAS2, MT-CO2, PTX3, SOD1
